Paper: PMC12160113 (part 3 of 3)
Source: Rummagene, which extracts columns of genes from supplementary tables. Genes are given as human symbols even where the study used another organism, and not in the table's order.

Column: 12931_2025_3180_MOESM2_ESM.xlsx-Table_S6-Unnamed_4
Genes (75): INO80D, ELF2, TNKS2, ANKRD12, SRBD1, ITSN2, BBX, SP3, SNX13, BLOC1S6, CD46, FAM8A1, BLTP1, CYLD, ARID4B, C6orf62, SCYL2, ANKDD1A, CCDC71L, CD2AP, RNF19A, HORMAD1, GPR65, SMCHD1, NLRC5, DHX36, TENT5A, SCARF1, GOLGB1, ATG2B, USP25, AFF1, ACAP2, XRN1, MED13, IFI44, HOOK3, HEATR5B, UTRN, SKIL, RBBP6, PARP14, CLK1, UBR5, RHBDF2, GLS, SMG1, CC2D2A, TRIM33, ZNF81, LONRF1, PIKFYVE, HECA, WASHC4, VAMP5, DCP2, RELCH, ATXN7, GPD2, ZNF292, DMXL2, REST, PPP2R5E, LY6E, VCPIP1, HERC3, MTMR4, GALM, KDM1B, CREBRF, MYSM1, ITPRID2, MKLN1, ZC3H7A, IFI44L

Column: 12931_2025_3180_MOESM2_ESM.xlsx-Table_S6-Unnamed_5
Genes (165): TP53BP2, ECHDC3, CALM1, SLC22A15, PPP2CA, TTPAL, NT5DC3, ELMO2, YTHDF3, CDADC1, FCAR, YOD1, ZNRF2, AGTPBP1, MACIR, CORO2A, RSL24D1, SNTB2, STX12, RNF10, VPS9D1, DLD, BLOC1S2, SFT2D1, OMG, PFKFB3, PXYLP1, MTF1, CLEC4E, WDR37, ANXA1, TMEM185B, RB1CC1, SLC44A1, PPP2R2A, MMP9, TXNRD1, MARK3, CAPG, KLF6, ARG1, FAM217B, KPNA1, PTEN, RNF11, RRAGB, SLA, TMED5, ZMYM2, SLC22A4, SLC36A4, UBE2J1, OAT, ZNF700, SMAP1, LDHA, USB1, SLC49A4, WDR41, PGK1, CTSD, S100A9, FGD4, CAST, SHOC2, RAB21, ADD3, CUL4B, DGKD, HEBP2, NAMPT, ENTPD1, LNPK, AKIRIN2, UBE2A, STIM1, PAFAH1B1, ANKRD50, EXT1, ZDHHC3, DIAPH2, ARFGAP3, PROK2, KPNA3, DCUN1D2, ACER3, CKAP4, AZIN1, MAP1LC3B, RCHY1, PPP3R1, SYCP2, ARHGAP24, UBE2H, SVBP, NFIL3, CDC73, RAB8B, ARPP19, YWHAZ, ITGAM, LAPTM4A, FAM107B, ZDHHC2, SELENOT, NOAZFP, VPS54, SNX14, DNTTIP2, CD44, SH3BP5, HDAC4, TFDP1, SLC9A8, IL4R, PCMT1, ABHD13, PHF21A, CLASP1, TES, RALGPS2, STRN3, AP3S1, DCTN4, TMEM170B, ABCA2, S100A6, STK17B, PHAF1, SERINC1, KIAA0825, LRRC70, IFNGR1, RTN4, TPM3, USP3, POMP, PAG1, RIOK3, RALGAPA2, STK16, RABGEF1, ABI1, MAFG, GPR160, RIT1, KCMF1, RCOR3, COPA, STIMATE, ID2, LEMD3, CPD, PPM1A, ENY2, PPP1CB, TRPM2, MBOAT1, GAPDH, IL1R2, ADAM17, SRGN, QSOX1, MPP7, CDV3

Column: 12931_2025_3180_MOESM2_ESM.xlsx-Table_S6-Unnamed_6
Genes (333): DPH3, STEAP4, DSE, CD58, NMI, ME2, BAZ1A, KIF5B, ATG12, SCPEP1, CAPZA1, SEC24A, CAMKK2, STAM2, ATF2, SERPINB1, FAM241A, SLC15A2, MME, LHFPL2, BEND7, TRMT1L, SPATA13, CHMP4A, RAB10, CGAS, SAP30L, ZNF254, IMPA1, DCPH1, AGL, FKBP5, ATP6V1C1, SNX6, INSIG2, GNS, H6PD, LMNB1, RBL2, TMOD3, ZDHHC13, YIPF4, CST7, COX15, SDCBP, ACTR10, UEVLD, SLC40A1, CMTM3, AMN1, TMEM260, NXPE3, MFSD1, HERC4, TLR5, CEP135, ZDHHC19, SMAD2, ZNF518A, DSC2, PYROXD1, B4GALT4, CDC27, CAB39, ATAD2B, DUSP3, SLC25A24, CDC40, PIK3AP1, H2BC12, CYP1B1, INTS6, EXOC6, C3AR1, SSR1, LYPLA1, BCLAF3, TRIP12, BMX, HELB, CNEP1R1, PJA2, CDK5RAP2, PPP1R21, NEDD4, DEGS1, LTA4H, TYW5, EEA1, NEK7, ARL6IP5, UBLCP1, SNX27, ZNF429, SLC30A7, SLC35A5, CDK14, ACTR3, EXOC5, VBP1, NLRC4, CERT1, TBPL1, SPTLC1, THAP5, ATG3, RBMS1, SNAP23, IPMK, GALNT14, HP, TMEM165, PLXNC1, AP5M1, RAB3GAP2, TMEM167A, SQOR, VTA1, TMX3, KLHL6, ZSCAN30, MEGF9, UBE2K, IPO8, SPTSSA, QPCT, CASP3, FPGT, NAIP, SNX1, GALNT3, AIG1, TMEM168, HINT3, ARMCX3, NEK9, MAT2B, LAMP2, FCGR1A, EXOC1, STX16, LPGAT1, C21orf91, NABP1, TTN, SEPHS2, RNF144B, GOLM2, RCBTB2, ZNF780A, SP100, GK, ERGIC2, RECQL, AGGF1, IFNAR1, KANSL1L, CHMP5, SELENOF, KREMEN1, CTNNB1, TNFSF13B, UBE2D1, PPP1R3B, CCPG1, FBXO30, LRRN1, ANKRD22, HMGCR, ZNF230, RPH3A, CEP120, N4BP2L2, LARP1, SHOC1, MS4A6A, SLC9A6, EPS15, AKTIP, CARD6, RNF146, CYB5R4, CASP1, TCEA1, ARFGEF1, C1GALT1C1, DACH1, SNRNP48, ARHGAP18, ATP9A, RASSF3, NRDC, SIGLEC5, MOB1A, RCBTB1, RAB14, TGFA, PIP4P2, CD274, CPT1A, SNX3, LBR, PPP4R3B, MAP3K20, MGAM, VNN1, LIMK1, ACTR2, DHRS9, ELMOD2, CAPZA2, CPSF2, ZNF197, TIFA, PTAR1, CEMIP2, ECPAS, FGF13, TLR1, CARD16, SGTB, CYBB, SLC35B3, STX7, ANKRD33B, BST1, SULT1B1, NCKAP1L, ARID5B, IFITM1, TLR4, FGFR1OP2, CD177, CD48, IFI16, SORT1, NDUFA5, PARP4, BIRC2, LILRA5, PTBP3, GCA, MYL12A, GSTO1, UBE2W, TMEM60, WSB2, TDP2, AIM2, CFLAR, KCNH7, EDEM3, SYPL1, ACSL4, SNX10, GCLM, ANKRD34B, GALNT7, CPNE3, MMADHC, ST3GAL4, RANBP2, DENR, METTL9, ZNF148, EGLN1, RB1, ATP13A3, FRMD3, COMMD8, DDIAS, IDH1, MACF1, GLRX, TRAPPC6B, HEATR1, ADCY3, ZNF770, LPCAT2, SNX16, RAB33B, SAR1B, STK3, PPP3CB, ZNF277, TMEM126B, ERI1, PIK3CA, PDE7A, NEBL, CSNK1A1, TTC14, TCAIM, REEP3, GSAP, RP2, NUP58, CDC50A, ANP32E, APMAP, SEC23A, KCNJ15, HS2ST1, TMEM33, NT5C3A, CRISPLD2, POLI, CRBN, PSMA4, BAG4, ZNF106, NUDT16, NDUFB1, YTHDC2, SOS1, NMRK1, PICALM, MCMBP, PYGL, MCTS1, RIMOC1, DPY19L3, STRN, SLC4A1AP, LY96, UBQLN2, ZNF438, CGGBP1, UBA6, MARCKS, CEPT1, FBXO3, DIPK2A

Column: 12931_2025_3180_MOESM2_ESM.xlsx-Table_S6-Unnamed_8
Genes (186): ZNF671, CD27, CAVIN2, NUP210, THBD, CCDC92, ZNF227, ZNF512, PABIR1, METTL17, CMTM1, SLC39A1, AHNAK, STMN3, SF3B3, COMMD9, RPL5, SRP68, TC2N, CCNE2, TIGD7, LZTR1, DOCK10, TRIM44, CCDC71, CSTF2T, GIMAP1, STARD5, ELAC2, NMT1, MED1, RPS6, TUBB1, ZNF174, CLK2, STT3A, CLU, LUC7L3, RPS5, CD8A, FMNL3, MRFAP1L1, CAD, TIPE2, PARP1, SSRP1, XYLT2, STING1, DNMT1, EIF3E, ZNF664, EPRS1, MS4A1, TMEM69, SND1, EIF3F, TOPORS, ZNF830, GIMAP6, ZMYND11, RPL19, PYCR2, FCER1A, BCL7C, CX3CR1, PLD3, FHIP2B, TSPEAR, KLF2, TMED10, PPP1R7, LEPROTL1, PDIA6, USP28, C5orf22, RPL6, CPVL, CHMP7, GATA2, NOA1, NAP1L1, TESPA1, VAC14, MRI1, PABPC4, KHDC4, WRNIP1, NRGN, LRBA, P2RY13, RAN, ADGRG1, CCR3, CXCR2, IL7R, NUTF2, SMC1A, NUP62, COQ9, RAMAC, TCERG1, SPN, CD3D, PRPF39, SSBP4, NUP214, DDX23, CCT3, PDCD11, ZC3H7B, NKG7, SLC38A1, KIAA1191, PDCD2, ALAD, SSR4, RPL10A, TMEM109, EPN2, DCAF7, GIMAP7, CCT7, SNRPD2, PRKACB, HDC, RPL23, AHSA1, IL27RA, PPIA, RPL18A, POLR3H, ZNF146, EIF5B, MESD, FAM78A, RPL23A, ANXA6, MAN2B2, CD2, MYC, ZNF701, ZC3H13, SEL1L3, LXN, ATP6V1C2, ITGB1, GIMAP4, KLF12, RPL26, MRPS34, RPL30, LDHB, BTG2, NLRC3, ECH1, NDUFS6, SPARC, LYAR, RPS8, KLRB1, ZNF845, BCL2, PCED1B, ZNF706, COPS7B, MDH2, MTERF4, TSHZ1, UXS1, DENND11, SLAMF6, RBM4B, RPL22, ALDH9A1, ZNF76, RPL14, BBS1, TGFBI, CLEC9A, NUP188, RASGRP1, CD96, TBCA, SFXN3, CYB5B, THYN1

Column: 12931_2025_3180_MOESM2_ESM.xlsx-Table_S6-Unnamed_9
Genes (290): RNF187, HNRNPC, PPP1CA, TSR3, ODC1, TUBB4B, PRCC, LSP1, MANF, AGBL5, SYTL3, TRAPPC5, STX5, FTL, GNAS, GSK3A, COX5B, PTPN23, C9orf78, FCGRT, UQCRH, DENND1C, NME4, IL1RAP, TMEM184A, ECD, UQCR10, AMZ2, STRN4, FAM89B, PSMF1, SNF8, TMA7, DMAP1, AP1M1, CCDC124, MBOAT7, PGLS, FBXO7, UBE2M, STUB1, PPDPF, ATP5IF1, TMBIM6, ERGIC1, KLF16, FXYD5, FBXW5, MXD3, ZNF296, MAZ, TPM4, FBXW4, BSG, TANGO2, ADIPOR1, CSDE1, CLPTM1, HAGH, YY1AP1, TAF4, POLR1G, AGO2, SPP1, PRR14, YJU2B, MBD6, TMCC3, UBB, DOT1L, TRIR, GPS2, P4HB, E2F4, ZER1, RPL27, GPX1, TAGLN2, SMPDL3B, RUNDC3A, PFN1, RNF167, GSPT1, ADAM15, RPL41, YBX3, PRELID1, HDAC3, L3MBTL2, PPIB, STRAP, RPLP2, FUNDC2, KLHDC3, RBM3, TBC1D25, VTI1B, VPS26B, SLC25A39, DYRK1B, FAAP20, ZNF511, RAD23A, ELOB, ZNF362, WDR13, SLC25A5, PQBP1, BBLN, OAZ1, SLC6A8, WDR1, RFNG, SUGP2, NTAN1, HBA1, GNAI2, PITPNC1, FDPS, RAB5B, UBE2O, NDUFA11, ARPC2, RNPEPL1, SELENOO, GSTM2, RAD9A, EMC6, S100A10, CDC37, ATP6V1F, ILF2, GFUS, SPTB, VMP1, IDH3G, RPN2, ELOF1, MOB3A, WBP2, RFX2, ATL2, TNNI2, MLXIP, PFDN5, ANXA11, RPS6KA4, IMPA2, SART1, CYC1, DAPK2, SAP30BP, YBX1, FTH1, CD22, MIMS2, CARD19, DNAJB5, ABHD17A, RAB1B, CAPNS1, PDHA1, PHB2, MAF1, PANX2, MED10, NDUFA13, SHARPIN, ATP5MF, STAG3, MOB2, KDM4B, COTL1, CNPPD1, HDGF, COPE, U2AF1L4, HBA2, PABPC1, ASCC2, NDUFA3, RFWD3, PHF19, FKBP8, STARD10, SPI1, OSER1, ATP6V0C, FIS1, RFLNB, ATN1, RAB11B, TEX2, SP2, YPEL3, F8A1, UBA52, DMTN, BABAM1, GYPC, DOC2A, COX6A1, CLTB, ATP5MG, UBE2I, UBA1, APEH, RPS15A, CPPED1, NXF1, VPS25, MARCHF2, CEACAM4, AKT1S1, CHMP2A, UBE2Z, ISCA1, KCTD10, SH3BGRL3, ICAM3, RNASET2, HBB, UBE2J2, RAI1, TBXAS1, CYB5R3, LTF, MYADM, LIN37, PTMS, USF2, COX4I1, RHBDD2, POLL, STK24, RPL36AL, SYNCRIP, SLC7A5, GATD1, ARL6IP4, RELL1, UBXN6, ARHGDIB, WBP1L, DNAJB1, BTF3, S1PR1, PNPLA2, ZNF219, ABTB1, LIG1, TSTD1, C19orf47, AP2M1, UBAC1, NDUFB9, NRROS, NKX3-1, PGAP6, IRF2BP1, NAAA, TALDO1, RPL10, ZDHHC7, RNF220, EHMT1, CWF19L1, CDC34, ATP5PF, SCAMP4, NPRL3, BCAP31, SLC7A7, GUK1, TBC1D10C, TRAPPC1, GSTP1, ARHGEF40, MYO7B, BCL7B, YIPF3, TMEM200B, OGG1, TESC, B4GALT3, SSBP3, CCNJL, UCP2, RPL24, BAG1

Column: 12931_2025_3180_MOESM2_ESM.xlsx-Table_S6-Unnamed_10
Genes (557): TMEM208, INTS1, ARHGAP45, CBX7, YARS1, MMS19, PIM3, PIK3R5, MFSD12, BCOR, SERTAD2, RAB37, GIGYF1, MCM3AP, AOC3, CNNM3, OAS2, CENPT, PATL2, NAIF1, TRPC4AP, DNAJB12, HLA-B, CBX6, AXIN1, ZNF333, EP400, KAT7, POLG, PIM2, MORC2, ADAM28, CCAR2, PI4KB, SIPA1L3, RAB8A, TCF20, MAN2C1, CASP8, COL18A1, EDC4, ZZEF1, KDM6B, RNF40, ICAM1, CLEC16A, TMEM219, DVL2, PWP2, GRAMD1C, FCHO1, WIPF1, SNN, IPO4, AP3D1, POLA2, RTN1, CC2D1A, GGA1, FXR2, PCSK7, TIGD3, GGA3, SPG7, PHRF1, TMEM123, ARRDC2, ZNF134, ZNF710, PIP4P1, TNFRSF1B, C10orf105, SPOUT1, TNFRSF8, RABGAP1L, RPGRIP1, ZFAND2A, TAOK2, ZBTB24, ATG16L2, POLH, MAN1B1, DDX39A, POM121C, ESS2, SAMD4B, IQCE, RBBP7, NOLC1, MYH11, HIP1R, MID1IP1, KATNIP, BAG5, POU2F2, NGDN, SDC2, TECPR1, SIK3, DCXR, HM13, NPRL2, DDX24, LCAT, ZNF185, LENG8, POM121, PI4KA, EIF4ENIF1, STARD7, IL32, SMCR8, TEP1, ZBTB17, EHBP1L1, TBL3, ATG4B, SUSD6, IQCN, TREX1, RRP12, NOTCH1, YEATS2, SRRM2, DELE1, GHRL, CCNL2, CYB561A3, ACADSB, CACNB4, P3H1, HDAC7, FOXJ2, CDK5RAP3, ADPRS, SH2B3, BRD4, CHRNE, WIPF2, HMGA1, NBPF9, FZR1, ANKRD52, ATP2B1, TRADD, ADAM8, EIF4A3, MBD1, DGLUCY, NSD3, POLDIP3, TMC8, MOAP1, AP5Z1, TATDN2, SLC19A1, GOLGA2, USP42, ANGPT1, TOB2, ABR, IP6K1, NDE1, CSRNP1, ETV3, ALYREF, VPS16, RCE1, EIF2B4, ATXN2L, SREBF1, PLAGL2, SEC31A, ISG15, NUP160, RNF31, ABCF3, ANAPC2, EGR3, FGD3, SNAPC4, CD7, PNKP, USP11, BCR, CERK, PHKG2, OAS3, ZC3H12A, NDOR1, GRK2, TM9SF1, ERCC1, LPIN2, RAB11FIP4, RANBP3, GANAB, CEP164, TTLL5, SRGAP2, TGS1, TNFRSF10B, TCOF1, LRRC47, SPNS1, DAPK3, RIPOR1, OSGEP, HUWE1, MTOR, DNMBP, TESK2, PARP12, RBM15B, BORCS6, MIDN, THADA, WDR55, DOCK5, TJAP1, HVCN1, ISG20, MAFF, BRAT1, CABLES2, CD83, TTL, MX2, CHTF8, SPINT1, TCTN1, ZNF263, TTYH3, TLE3, UBC, MEFV, GON4L, CUL7, PRKCH, STRIP1, WHAMM, NISCH, EIF3I, UTP6, SH3BP2, RENBP, TRIB2, TNRC18, FUS, NUMA1, FOSB, FAM193B, IDH2, MIDEAS, VPS11, TTF1, POFUT2, HNRNPH1, HMG20B, ARIH2, TNFAIP3, DHX34, CDK19, FLT3LG, CLEC17A, TGIF2, MZF1, ELAVL1, KIF3B, SYMPK, PRPF4, ZNF384, CHAF1A, SETD1B, TSPYL1, CDK11A, DEPDC5, BLOC1S3, ALG12, TNNT3, SMURF1, MICAL2, FCHSD1, PRKAG2, SLC20A1, RNF19B, PLEKHB2, LGALS9, MORF4L2, RBMX2, AHCYL1, PPL, GBA2, HMGN1, TOM1L2, SGK1, LUC7L2, MAP3K14, PLEKHJ1, HLA-DRB1, PRR7, PPP1R35, CUEDC1, SH3BP1, SRCAP, SERINC5, CDK9, ZC3H4, ZRSR2, HGS, ARAP3, CDK11B, DTX2, CCDC88C, CAMK2G, ATP13A1, SDE2, PMPCA, TRIM62, AKNA, ALOX12, PANK4, PITPNA, TTLL4, GPR68, APBA3, SPPL2B, ARFIP2, LIME1, TUFT1, CIB1, CHPF2, STOML2, ENGASE, POLE, ARID1B, DUSP2, EFTUD2, IMPDH2, CRY2, RANGAP1, THEMIS2, CBFA2T2, PABPN1, NFATC3, ZGPAT, ZCCHC2, DNAJB6, ZNF8, RERE, DYNLT4, MTCH1, EEPD1, NELFCD, AMMECR1L, RBM15, GLUL, FAM3A, ARFGAP1, DTX4, TNK2, RFX5, GCC1, RAPGEF1, TCF25, BID, MOV10, CCDC9, SUGP1, IRGQ, HMGN2, ELK3, IER5, USPL1, ZNF592, BAX, SIRAL2, USP36, SH2B1, PDLIM2, DCAF1, UNC93B1, HMCES, PGGHG, ZNF687, DGCR8, SEC14L1, NUDCD3, NEURL4, SLC12A4, CTC1, ASB6, EIF4G1, PIAS4, CAMSAP1, ZSWIM4, ZNF646, ABHD4, PEX1, NR1H2, PRRC2B, C16orf54, TNFAIP2, TMEM268, GARRE1, BUD13, NIBAN3, ARID1A, NFATC1, DND1, C17orf107, PPP1R15A, CLSTN1, SIK1, DAG1, USF1, E4F1, ZNF513, DNHD1, XPC, AOC2, FAAP100, PLEKHO1, NOL4L, PABIR3, NOP2, CHFR, PVR, C19orf44, SEC24C, PSRC1, MYH10, SIN3B, LIG3, TXLNA, ZBTB2, WDR19, ZNF324, WDR91, PLEKHM2, NR4A2, BRMS1, GOLGA3, MED29, BAHD1, TNFRSF14, ADAT1, CHST7, MICALL1, EGR2, ALDH16A1, GET4, SLC16A5, TSPYL2, ZNF598, CIITA, PIK3CD, SRRM1, CYB561, PPP6R2, MPPE1, ATG2A, DCAF16, CNNM4, PHF20, C5AR2, ITGAL, ABTB3, SLC35E1, TP53BP1, FAM53C, ANKLE2, CAPN10, SPATA2L, INKA2, TRAF3, EOLA2, PGP, ADAMTSL4, LRRC14, KLC4, CD74, GTF2F1, CORO1B, KCNK7, PKP4, DRAP1, FNBP4, PHF2, GMEB1, ILKAP, TMPPE, PEX16, TAF11, PDE4B, DHX58, CYTH4, ZNF335, SQSTM1, MADD, NFKBIB, DUSP6, CNOT10, RELT, HPS4, RELB, BMF, RNH1, HDAC6, NFATC2IP, NFKB2, IL24, ESYT2, ILRUN, REM2, NELFA, SPEN, IKBKB, C6orf89, PRKD2, PGAM2, UPF1, ZNF473, CDH23, PSMB4, URM1, ZSCAN25, ADNP2, OASL, DPEP2, SIVA1, SDF4, SAFB2, BAP1, ARSA, ZNF155, TRAP1, CROCC, PRR5L, IER2, CFAP119, JOSD1, DDX50, AKAP8, RABL6, INTS15, MLLT6, ZBTB21, PPP1R9B, KIF22, SPTY2D1, AGO1, SPNS2, TIMM10B, SHFL, PROSER3, CHTOP

Column: 12931_2025_3180_MOESM2_ESM.xlsx-Table_S6-Unnamed_11
Genes (57): CD6, NDUFS7, DDOST, PRPF31, PLXND1, GCN1, UBE2G2, NMRAL1, FCMR, RPL36, RPL18, PTPRCAP, PIGT, CAPN15, SEPTIN1, PPM1G, RPA1, XRCC1, GPX4, DHX30, FBL, CPSF1, LILRA1, CALM3, RPL3, RPL35, YPEL1, RPL11, TPCN1, EIF3L, EEF1B2, BIN1, PRMT1, ACO2, PTMA, RPL29, TRMT2A, NOP53, RPS25, LTBP3, MCM5, MPZL1, EIF3D, RPS16, CDK2AP2, RPS3, RBM14, DHPS, MPEG1, REX1BD, RUSF1, EDF1, TAF6, RPL7A, RPLP0, CLN6, RNF4

Column: 12931_2025_3180_MOESM2_ESM.xlsx-Table_S6-Unnamed_12
Genes (46): OST4, RPS2, RPS27, RPL27A, RPS15, LRP1, DDB1, RACK1, RPL7, SNRPD3, PLOD3, NDUFB10, CD52, SELENON, CIZ1, KRTCAP2, RPL8, RPL12, EEF1G, RPS20, UBXN11, PDE6D, RPS24, RPL4, LENG1, LAMTOR2, RPL35A, RPL32, TLE5, H1-10, RPLP1, PRPF19, EEF2, RPL15, NGRN, RPS11, LILRA2, RPL13, PDIA4, ST6GALNAC6, EIF3B, TCF3, ACD, PLXNB2, MEA1, RPS7

Column: 12931_2025_3180_MOESM2_ESM.xlsx-Table_S6-Unnamed_13
Genes (79): RPL13A, SIGMAR1, CD247, SRP72, SIGLEC7, TMEM214, RPS26, RPS4X, MAP7, ZAP70, ITPR3, ST6GAL1, SAE1, CRTAP, TUFM, TBP, P2RY10, DPP7, PLCG1, CCR7, ZNF875, POFUT1, CCL5, CD300LB, CDC25B, MAP4K1, EEIG1, CZIB, MAD1L1, BCL9L, EIF3A, LDLRAP1, ODF2, LAT, MAP3K7CL, CARD11, CTSW, RSPH3, IGSF6, CDC42EP2, KIFC2, PEA15, CRELD2, TMX2, PRR12, PCED1A, MEF2C, PYGO2, LEF1, GIT1, IPO13, LCK, CD3E, EXOSC10, CXXC1, FYN, RPS28, MPRIP, GNLY, SMARCC2, KLHL22, LBH, EVL, SIGLEC10, OBSCN, MLEC, CSF1R, SPRYD3, ZSCAN18, DYRK2, HNRNPR, DPF2, CARMIL2, ZNF395, CD5, PRF1, IL2RB, TNFRSF10C, TCF7

Column: 12931_2025_3180_MOESM2_ESM.xlsx-Table_S6-Unnamed_14
Genes (378): DUSP7, ACAP3, CDAN1, STAT6, PPIF, ZNF385A, PBXIP1, CSF3R, DEDD2, GRK5, SLC38A10, JARID2, CWC25, HYOU1, SURF4, SLC35H1, SCYL1, DHX38, CYTH3, U2AF2, NF2, HDAC5, ALKBH7, MAP1LC3A, RNF44, RPS19, CST3, PLEKHG3, PTOV1, MAP2K7, EMD, RUNX2, PLA2G6, PCNA, CHST11, SEC61A2, CYTH2, TSC2, RAB35, CIRBP, RPS29, OSBP, HAX1, NDUFA6, ABI3, RNF126, SF3A2, SRRT, EEF1A1, KAT5, CDK16, ZNF609, PTPN6, CCS, CLK3, SEC13, FOXN3, TESK1, EIF4B, ERF, CXCL8, TMEM222, SZRD1, RPS6KB2, CFAP20, ARF5, SFSWAP, PRKCSH, SAP25, TXNDC11, TTC7A, SNU13, AUP1, ILF3, SH3GL1, FAM193A, MAP7D1, MTA1, ORAI1, TOX4, AKT2, LRRC25, ATOSB, KXD1, MNMIP1, NUDT5, KHSRP, ZNF274, TBC1D20, JUND, SNRNP70, CALCOCO1, PLXNA2, SMPD4, XYLT1, RHOF, NHERF1, ITPK1, EIF4EBP2, CNPY3, HNRNPA0, ZNF3, TAF1C, GLB1, PTAFR, NUDC, SRPRA, KCNQ1, DAP, ACTN4, SPSB3, ISG20L2, FKBP2, CABIN1, RAVER1, HS6ST1, EIF3K, GMEB2, BRPF1, REPIN1, CSNK1G2, METRNL, ALKBH5, TACC3, HMOX2, PPP1R12C, ZC3H18, EVI5L, SSR2, CASS4, CDIP1, NAB2, KLF10, LMF2, UBAP2, WDR45, SLC43A2, SYVN1, MGAT5, SCAP, FAM110A, HNRNPUL1, TUBGCP2, XAB2, ATP1A1, MAPK8IP3, IKZF5, TBC1D17, DIABLO, PTP4A3, DDX27, ULK1, TTC9, PRPF8, NCOR2, PILRA, PLK3, TXN2, RNPS1, SFN, FAM131A, TMEM259, REXO1, FAM168B, TEPSIN, ASXL1, TMCC1, PSME3, PTBP1, RPL28, SCAF1, AIP, OTUD5, ZNF574, GDI1, AAMP, RASA3, PPM1F, ZFPL1, RELA, PHOSPHO1, MARCKSL1, TYK2, ADRM1, MAFK, IDH3B, AP2A1, CRTC1, MIF, ABL1, FEM1A, PACS1, COG1, GBF1, PSMD8, MIB2, EIF5A, KSR1, ZSWIM8, ZNF142, EEF1D, PITPNM1, VPS37C, BANP, SIN3A, TMEM120B, VPS28, SGTA, PIP5K1C, AKT1, TBC1D22A, PI4K2A, PPP4C, PPARD, SLC15A3, INTS11, ITPKB, SF3B4, TRERF1, MICAL2, STIP1, DDX21, WDR45B, SF1, FRMD8, SIRT2, RBM4, SUPT5H, MCM7, PUF60, QRICH1, NLRP1, INPP5K, NOP56, MLF2, HP1BP3, MPC1, KRI1, TRAF7, DGKZ, MRPL49, SULF2, FBRS, EMP3, HMOX1, FUZ, PRMT2IP, MAPKAPK3, TENT4A, TUBGCP6, MNT, ATP5F1D, MEPCE, PRAF2, ITGA5, MEF2D, EPS15L1, SLC45A4, POLM, BIN3, RUNX3, NINJ1, RBM10, UBAP2L, PPCDC, IRAK1, FBRSL1, CFAP45, MTMR14, MFNG, CREB3, LDB1, FAU, LOC728392, ARRB1, SNRPC, GSE1, NONO, TRIM28, DCAF15, RHEB, C2CD2L, MAP4K2, SLC44A2, RCN3, CRIP1, RRP7A, RHOT2, MAP3K11, MYO1F, GPR162, ZPR1, VAMP2, PNKD, NDUFV1, KY, BCKDK, SLC48A1, GNG7, GNPTG, DDX49, MXD4, ZNF768, ARHGEF18, CACTIN, PLCD1, ARHGDIA, PCNX3, MYO9B, SEPTIN9, LRRC8A, CIC, SIRT6, RPN1, PPIL2, MED25, LRCH4, CD4, TM9SF4, OSBPL5, SETD1A, ASF1B, AMDHD2, CRTC2, NFKBID, AMPD2, MED26, SFI1, IL18BP, POLR2E, XKR8, BHLHE40, STK10, PSMC4, WBP11, OAZ2, ZMIZ1, RARA, CPSF7, PECAM1, SPOCK2, RAB5C, UBALD1, MKNK2, TNFRSF12A, KLHL36, COPS6, FAM53B, USP21, BET1L, SBF1, COQ8A, GAK, OXA1L, WWP2, EIF3G, HSH2D, SF3B2, CHERP, SUPT6H, HSPA9, ATF4, SF3A1, TSC22D4, XRCC6, WDR82, NDUFA10, NOC2L, BAIAP3, UNC119, RNF122, DIDO1, SBDS, STK40, ZNF317, YJU2, TREM1, TP53INP2
